Paper: PMC9958393
Gene lists read by software from the paper's tables and supplementary files (Rummagene). Names were converted to human gene symbols, whatever the organism studied; row order is not kept.

Column: mmc1.xlsx-Sheet1-symbol
Caption: Multimedia component 1
Genes (882): ARHGEF12 PSPC1 DCUN1D1 SKAP1 SDF4 ZCCHC7 PDRG1 NEUROD2 ARMC6 VPS72 MRPS26 PPIG ZNF385A MTR SKP2 CKB ZBTB6 ATG2A DTYMK OGA NLRC4 COQ9 ACOX1 PCNX1 TUBGCP3 SUGP2 KIN KMT5B SEPTIN5 OXA1L POLR3A NACC1 IGSF6 SERGEF ZNF763 H2AC17 AFF1 VWF ZNF784 TXNRD2 B9D1 SLC2A4RG SIRT4 ZNF346 NECTIN3 TBC1D22A MRPS27 AP2S1 CDK2AP2 NBR1 SPAG7 TRPT1 PPP3R1 TIMM44 ACAD8 TMEM134 FPGS ZNF839 SLC35A4 RSRP1 IL12RB2 PEX11B STT3B HAS2 BMPR1A FAM110B GOLM2 ZBTB16 TASOR TSR3 NPDC1 INTS13 SMC4 NABP2 CASP8 CCDC18 KDM4C BCAS4 RBM25 SDSL MRPS12 ANKRD13C PCMTD2 CHRNB1 BTN2A2 TRIM37 NPAP1 NR1D2 EPHX2 LAMTOR5 ZDHHC17 SRSF1 EPCAM AGGF1 RPUSD3 NFATC2 GLMP PLA2G4F TYW1B ALKBH6 LIAT1 COPS7A NBL1 MDM4 SLPI EP400 RNF213 SLC27A5 SUOX FZD4 MRPS17 FCN3 STK25 DECR2 CDIPT SUSD5 HDAC11 CDC42BPB RAP1B TMEM255B ARFRP1 ZSCAN18 ZNF584 SARDH ZNF428 MGAT4A VPS13B MAFG MRPL45 B3GLCT DDT HOOK3 LYRM9 CELF1 GRAMD1C TRUB2 TMTC4 IVD TRIM44 GSTT1 PEBP1 NARS2 BAK1 PEX10 RARRES1 AGT NTHL1 HSPA2 ANXA3 HES1 ADAM15 ZNF285 GMFB ZDHHC20 SORBS2 GCNT7 TRIM8 GAPVD1 TFEC ECEL1 SEC62 EBLN2 SMC1A CCDC28B SYF2 ARHGDIG NLN SEZ6L2 UBE3C ZNF135 GABPA SRSF11 NSUN6 ITK ABTB3 TRNP1 BCL2L12 DEPP1 H2BC13 ACKR1 MRPL11 VGLL4 YTHDF3 ECHS1 ATP2B1 ANKRD44 HDDC3 POLR3G AKT1S1 DHTKD1 SAC3D1 SLFN12L PXMP2 RFC2 QTMAN PMM2 ARFIP1 NOL3 ACP2 ARMC2 CHD9 ARFGAP2 FBXO44 EIPR1 DELE1 BPHL CD164 CPEB2 H2AC13 BCLAF1 ZXDC TM9SF3 ACAP2 OXCT1 DNMT3B TMEM106B TGFBR1 MTRFR PIK3C2A PSMB10 BIRC3 COL10A1 TMX1 SERBP1 YLPM1 ARHGEF4 OR10AD1 PPP6R3 CDON COQ4 ARMC8 COX4I1 NUDT16 MRM3 LRP6 ALDH4A1 PNISR MCCC1 SPOUT1 COMMD6 ZNF641 NTRK2 FOXRED2 ZNF704 SCLT1 PDZD4 STAG1 PRKCA SERTAD3 PTPN7 CROT ADRA2B TSPO HMG20B GGA2 UQCC5 ADRB2 SNCB SORCS1 BDH1 ATP9B HMGCL GIPC2 PDSS1 KCNJ3 WNT9A TRIM68 POFUT3 PDK1 CHL1 DYRK2 PTPN14 TSC22D1 RHOF PEX19 ZNF638 CHCHD5 POLR1C CRY2 SMOC1 ISOC2 NMRAL1 KBTBD13 SAMD4A EOGT ACTMAP TBL1XR1 DMRTA1 FBXO11 GSTZ1 SNRPA ZNF263 PDGFRA ISYNA1 LYRM4 UROD EPB41 PARP11 RANBP2 TSPAN15 KMT2C VCAN YME1L1 UBXN7 ERI1 RADX MOB1A EOLA1 EXOC5 NOD1 DPP3 THAP8 ZNF451 UBOX5 UBL4A ZNF805 TMEM150C ABCA6 ALDH9A1 NGDN PPP1R16A NUDT14 CADM2 GPT ZNF292 P2RX7 CDC73 AGAP3 PGAP2 JADE1 PPIE SYN1 FNBP1L MIA2 S100A13 ZNF688 SLC12A5 DNASE2 PAN3 PHC3 FRAS1 DNAJA3 ATP6V1E2 LYST PSME3IP1 ITPRIPL2 GFOD1 BABAM1 GALNT12 GSR USP31 AKR1B15 OTUD4 ZNF561 ZDHHC3 TAF1A FSD1L IP6K3 STON2 EIF4E GCAT EPS8L1 PDXDC1 DNAJB2 CHMP4A REEP3 SLC39A4 MDH2 LMAN2L DDX17 NAPRT ATOX1 PRMT2 ACSM5 NDUFA7 GCNT1 PPP1R26 DCBLD2 SGMS2 FASTK ALDH6A1 DNAAF5 PROS1 ITGAV CITED2 PRPF4 LARS2 SELENOO CACNA1H DENND5B INSIG1 CEBPB SOX9 CDC50A STK17A NKIRAS2 SLMAP SERTAD1 EIF4G3 FAR1 ARMH3 ATM BLTP1 SLC5A3 ARHGAP44 CBR1 ABT1 GLIPR1 DLG1 ZNF274 UNG SUGCT PGAP1 PI4K2A CRADD MAN2A2 UQCC1 KIF1B KANSL1L SEC24C RCAN3 IRS1 TMED1 PCBD1 TNRC6B SPTLC3 LNPEP GATD3 FDXACB1 ACCS TMEM177 HELB RASL12 LSM4 PLEKHA4 MRPL4 ZBTB37 DCP2 SFMBT2 TLL2 SLC36A1 TMEM263 BCKDHA GCDH PAFAH2 PTPN2 MFSD12 FBXO6 HIF1A MED6 CUX1 VCPIP1 DTX3 PPFIBP2 LCN6 PLEKHF1 LCOR USP34 EPS15 ATXN7 DBF4B OPRD1 PLAT ADHFE1 DCT GSTO2 LDHD ECE2 MUCL1 ARHGAP5 SFT2D2 CARF ARF5 PPIF MLLT3 ASPNAT RAB18 PHLDA1 CELF6 DUSP22 FDX2 ATXN1L TRIM58 SP1 PAPOLA WNK1 RSAD1 PPIP5K1 KCNJ2 CYP39A1 RBBP4 THOC2 LDLRAD3 KLF6 TSFM FPR3 CRIP2 RBPMS2 CPLANE1 EDA MED24 ZNF341 NLRX1 IFT22 ATP11B IL6ST GRPEL1 METAP1 DCAF11 CCDC144A KRAS ZNF844 MYSM1 OGFOD1 HEMK1 ATRX BSG ACAN CPOX GNAI3 POLR2E CISD3 ADISSP CHD2 SPRYD4 WWOX MMP28 LMNB1 HOXA7 SHMT2 ZMYM2 FAM181B C19orf25 GSDMC CLCN5 SKAP2 RBM28 SLC30A6 POP7 ZNF853 HDAC9 IKZF1 PDSS2 PNCK SENP5 XRN1 LMBR1 BRD10 ATPAF2 RAN BANF1 ASL ADAM9 SYS1 RIF1 CLEC2L MFAP1 COA3 KDM4D METTL2B NXPE3 ZNF148 CHLSN MBNL3 NMT1 RIPOR3 NFS1 DNMT3A TNNI3K PRKAG2 ZSCAN16 MESP1 KLHDC9 FNDC3B IVNS1ABP FMR1 LRRTM4 EML5 YIPF6 SRSF10 PRUNE1 ODR4 SMAD2 SPATA2 TIMM13 AKAP9 CBX5 VPS13C BBS4 SRPRB ZNF347 PPP6R2 TRIO SDHAF4 GADD45GIP1 RABL6 INTS11 SLK CCDC88A PFKFB2 ZNF655 BCAM PTPRA TCF4 TMEM87B PRPF38B NUDT22 DDI2 CHDH DCUN1D4 KLHL6 SEPTIN6 RPUSD2 SNIP1 STK32C SIRT3 ERI3 TENT5B ADAMTS1 DNAJC10 ARRDC1 VPS25 RC3H2 SIGIRR TMEM9 TENT5C AP4E1 OSGIN1 SNX20 RPE LBR TRAPPC10 EFEMP2 PPP2R1A ZNF37A PRKAR1B NPAT ZNF660 DOCK2 UTY KCNA5 SPIN3 TCFL5 KHDC1 MCRS1 RNF7 MKRN1 DCAF16 SFRP4 TSTD1 NAMPT CADM4 OSBPL3 PARP3 IDH3G DMAC1 CLBA1 MPDU1 PKP2 CDC25A ATP5F1C FBXO3 ZNF329 DMAC2 ABCA8 PEX5 VIP ZDHHC21 SLC25A19 TARS2 AAR2 ZNF516 DDX3X SH2D1A TMEM42 MAGED2 LNPK LAMTOR1 HECTD2 GFPT1 CEMIP2 TAF6 ASRGL1 BORCS7 PMPCA GNG7 SLC25A11 WDR77 ATG10 SUCO SEMA6D ZFAT ACTN4 GPR18 GPR183 ALKBH7 UBL7 CDC25B ZNF609 TRAPPC2L NPLOC4 MAX CRYL1 KMT2E CCM2 RALGPS2 BCS1L OGFOD2 SPAG9 MDM2 SELENOH MRPL40 TCF7 WDR73 OSBPL11 DNMT1 SLC4A4 ANKRD35 FAHD2B HPN SIAE RPS6KC1 KCNRG IFT172 TRMT13 TLR4 CNR1 ITPA CIB1 COL12A1 TTC39A MRPL28 PACSIN2 METTL21C ATXN3 RRBP1 MRPL16 ARL6IP4 ALDH2 ACADS RRN3 SSR1 C1orf54 IGFBP2 FLRT3 BRWD1 CBX2 PCDH9 TMEM231 EPDR1 CTSC GABRR2 DBNDD1 KTN1 IFT46 MRE11 GPT2 NT5M REXO4 OMD POLE3 RIIAD1 GOLGA6D LSS CSTPP1 MRPS7 SETBP1 MAP4K5 BCAT2 TRIM66 NAPG ZNF174 ACSS3 VPS39 TNFAIP6 CLEC2D NUDT8 MICAL3 NALCN PCYT2 MIGA2 CCDC106 TMTC1 KLF7 TULP4 FAM107A ARID5B AP5S1 AUTS2 FBLIM1 PHTF2 SORT1 KDM5A ATRNL1 UQCC4 LOC730098 EDEM3 KIF22 PRG4 HS3ST3B1 FGGY TNFAIP2 AKT3 TAS2R30 WDR62 VRK2 VAMP1 TPD52L2 CYP3A5 TOMM40L SLC35F1 EEPD1 PELO DPY19L3 MRPL12 CHFR MRPS11 FGL2 SORD PTBP3 NIPSNAP1 MZT2B SPTBN1 NF1 CAND1 PZP IBA57 ERAP2 PCGF5 PINK1 AOPEP RBKS DMPK COQ10A ARID4B SEPTIN10 DNAJC4 GLOD4 RREB1 SLFN5 MCC IL17RC SYDE1 ANKRD12 GRPEL2 SLC2A8 TSPAN5 HERPUD1 NR3C1 CPTP ABCA9 ROCK2 TEX261 CIMAP1D MRM1 MIB1 RASSF5 DDX28 MT1F GAR1 ADAM17 MYL10 HIPK3 MAP6D1 FAHD1 PDCD4 COQ5 MRPS28 OGT SGK2 CCNA2 GNA13 ZNF431 ARHGEF7 MRPL55 ABL2 HSPBP1 REL ACAA1 CASP9 CYRIA KCTD12
